Paper: PMC9218471
Source: Rummagene, which extracts columns of genes from supplementary tables. Genes are given as human symbols even where the study used another organism, and not in the table's order.

Column: Table_1.XLSX-Sheet1-Unnamed_1; fvets-09-919904.nxml--Unnamed_0
Caption: To validate the results of sequencing analysis, 7 mRNAs were selected for RT-qPCR analysis (**Supplementary Table S1**)  Click here for additional data file
Genes (7): SLC2A4 IDI1 PLAC8 ACACA THRSP CHPT1 ELOVL5
